Paper: PMC12568398
Gene lists read by software from the paper's tables and supplementary files (Rummagene). Names were converted to human gene symbols, whatever the organism studied; row order is not kept.

Column: DataSheet1.pdf-2-ACP5
Genes (13): ACTB ADA ADAM17 ADAR AICDA AIRE AK2 AP1S3 AP3B1 AP3D1 APOL1 ARPC1B ATM

Column: DataSheet1.pdf-2-CD3G
Genes (13): ADA2 CD40 CD40LG CD46 CD55 CD59 CD70 CD79A CD79B CD81 CD8A CDCA7 CEBPE

Column: DataSheet1.pdf-2-DNMT3B
Genes (13): DOCK2 DOCK8 ELANE EPG5 ERCC6L2 EXTL3 FAAP24 FADD FASLG FCGR3A FCN3 FERMT3 FLG

Column: DataSheet1.pdf-2-IL17F
Genes (13): IL17RA IL17RC IL1RN IL21 IL21R IL2RA IL2RG IL36RN IL7R INO80 IRAK1 IRAK4 IRF2BP2

Column: DataSheet1.pdf-2-MYSM1
Genes (13): NBAS NBN NCF1 NCF2 NCF4 NCSTN NFAT5 NFKB1 NFKB2 NHEJ1 NHP2 NLRC4 NLRP1

Column: DataSheet1.pdf-2-RASGRP1
Genes (11): CARMIL2 RELB RFX5 RFXANK RFXAP RHOH RNASEH2A RNASEH2B RNASEH2C RNF168 RORC

Column: DataSheet1.pdf-2-TBX21
Genes (12): TCF3 TCIRG1 TCN2 TERT TFRC THBD TICAM1 TINF2 TIRAP TLR3 TMC6 TMC8

Column: DataSheet1.pdf-3-ATP6AP1
Genes (34): B2M BACH2 BCL10 BCL11B BLM BLNK BTK C1QA C1QB C1QC C1R C1S C2 C3 C4A C4B C5 C6 C7 C8A C8B C8G C9 CARD11 CARD14 CARD9 CASP10 CASP8 CCBE1 CD19 CD247 CD27 CD3D CD3E

Column: DataSheet1.pdf-3-CFB
Genes (33): CFD CFH CFHR1 CFHR2 CFHR3 CFHR4 CFHR5 CFI CFP CFTR CHD7 CIITA CLCN7 CLPB COPA CORO1A CR2 CSF2RA CSF2RB CSF3R CTC1 CTLA4 CTPS1 CTSC CXCR4 CYBA CYBB DCLRE1B DCLRE1C DKC1 DNAJC21 DNASE1L3 DNASE2

Column: DataSheet1.pdf-3-FOXN1
Genes (29): FOXP3 FPR1 G6PC3 G6PD GATA2 GFI1 GINS1 HAX1 HELLS HYOU1 ICOS IFIH1 IFNAR2 IFNG IFNGR1 IFNGR2 IGLL1 IKBKB IKBKG IKZF1 IL10 IL10RA IL10RB IL12B IL12RB1 IL12RB2 NFKBIA RBCK1 SLC37A4

Column: DataSheet1.pdf-3-IRF3
Genes (33): IRF7 IRF8 ISG15 ITCH ITGB2 ITK JAGN1 JAK1 JAK3 KDM6A KMT2D LAMTOR2 LAT LCK LIG1 LIG4 LPIN2 LRBA LYST MAGT1 MALT1 MAP3K14 MASP2 MCM4 MEFV MOGS MRTFA MS4A1 MSH6 MSN MTHFD1 MVK MYD88

Column: DataSheet1.pdf-3-NLRP12
Genes (32): NLRP3 NOD2 NOP10 NSMCE3 ORAI1 OSTM1 OTULIN PARN PEPD PGM3 PIK3CD PIK3R1 PLCG2 PLEKHM1 PMS2 PNP POLA1 POLE POLE2 PRF1 PRKCD PRKDC PSENEN PSMB8 PSTPIP1 PTEN PTPRC RAB27A RAC2 RAG1 RAG2 RANBP2

Column: DataSheet1.pdf-3-RPSA
Genes (32): RTEL1 RUNX1 SAMD9 SAMD9L SAMHD1 SBDS SEMA3E SERPING1 SH2D1A SH3BP2 SLC29A3 SLC35C1 SLC46A1 SMARCAL1 SMARCD2 SNX10 SP110 SPINK5 SRP54 STAT1 STAT2 STAT3 STAT5B STIM1 STK4 STN1 STX11 STXBP2 TAP1 TAP2 TAPBP TBK1

Column: DataSheet1.pdf-3-TMEM173
Genes (33): FAS NCOR2 SKIC3 TNFAIP3 TNFRSF11A TNFRSF13B TNFRSF13C TNFRSF1A TNFRSF4 TNFSF11 TNFSF12 TPP1 TPP2 TRAF3 TRAF3IP2 TREX1 TRNT1 TTC7A TYK2 UNC13D UNC93B1 UNG USB1 USP18 VPS13B VPS45 WAS WDR1 WIPF1 WRAP53 XIAP ZAP70 ZBTB24
